Paper: PMC11995788
Source: Rummagene, which extracts columns of genes from supplementary tables. Genes are given as human symbols even where the study used another organism, and not in the table's order.

Column: mmc1.pdf-3-Target
Genes (14): SLC2A1, CXCR5, CD36, BCL6, LAMP1, CD4, KLRG1, CD28, CD8A, CD27, IL7R, CCR7, TOX, TBX21
